Paper: PMC3602793
Source: Rummagene, which extracts columns of genes from supplementary tables. Genes are given as human symbols even where the study used another organism, and not in the table's order.

Column: v1.xml-Table_1-Humangenename; v1.xml-Table_1-Prote_inname
Genes (5): FLVCR1, FLVCR2, SLC48A1, SLC49A3, SLC49A4
